Source: Rummagene, which extracts columns of genes from supplementary tables. Genes are given as human symbols even where the study used another organism, and not in the table's order.

Genes (12): CAT GAPDH GPX1 GPX2 HMOX1 IL6 SLC2A1 SLC38A1 SLC38A2 SOD1 SOD2 VEGFA
Column: antioxidants-13-01090.nxml-Table_2-Gene

Paper: PMC11428878
